Gene lists read by software from the paper's tables and supplementary files (Rummagene). Names were converted to human gene symbols, whatever the organism studied; row order is not kept.

Genes (1288): ABCB1, ABCB11, ABCB5, ABCG2, ABTB2, ABTB3, ACAN, ACE2, ACER2, ACKR3, ACSM3, ACTA1, ACTC1, ACTN1, ACTN2, ADAM12, ADAM19, ADAMTS1, ADAMTS12, ADAMTS15, ADAMTS16, ADAMTS17, ADAMTS19, ADAMTS3, ADAMTS4, ADAMTS5, ADAMTS6, ADAMTS9, ADAMTSL1, ADAMTSL2, ADCY2, ADCY5, ADGRB3, ADGRE2, ADGRF4, ADGRF5, ADGRG2, ADGRL3, ADGRL4, ADH1B, ADPRHL1, ADRA1A, ADTRP, AEBP1, AFAP1L1, AFF2, AFF3, AGBL1, AGBL4, AGMO, AGTR1, AK5, AKAP12, AKAP6, ALCAM, ALDH1A3, ALDH1L1, ALPK2, ALPL, AMPD3, ANGPT1, ANGPTL4, ANK2, ANK3, ANKFN1, ANKH, ANKRD1, ANKRD33B, ANO1, ANO2, ANO3, ANO4, ANO5, ANXA1, AOAH, AOX1, APBA1, APBB1IP, APOD, APOE, APOLD1, ARHGAP15, ARHGAP20, ARHGAP28, ARHGEF26, ARHGEF28, ART3, ASB18, ASIC2, ASS1, ASTN1, ASTN2, ASXL3, ATF3, ATP10A, ATP13A3, ATP1B3, ATP6V0D2, ATP8A1, ATP8B4, ATRNL1, B4GALNT3, BAMBI, BANK1, BASP1, BCAT1, BCL11A, BCL2, BDNF, BHLHE40, BMAL2, BMP5, BMP6, BMPER, BMPR1B, BMX, BRINP1, BTC, BTNL9, C10orf71, C10orf90, C1QA, C1QC, C3, C5orf46, C6, C7, C8orf34, CA2, CA3, CA8, CABCOCO1, CACNA1C, CACNA1D, CACNA1E, CACNA2D3, CACNB2, CACNB4, CADM1, CADM2, CADM3, CADPS, CALCB, CALCRL, CALN1, CAMK1D, CAMK2A, CAMK4, CAP2, CASQ2, CASZ1, CATSPERB, CATSPERE, CATSPERT, CAV1, CCBE1, CCDC102B, CCDC138, CCDC141, CCDC178, CCDC192, CCDC3, CCDC68, CCDC80, CCDC85A, CCL11, CCL2, CCL21, CCN1, CCN2, CCN4, CCNG2, CCSER1, CD163, CD248, CD36, CD38, CD44, CD48, CD55, CD74, CDC20B, CDC7, CDH10, CDH11, CDH13, CDH18, CDH2, CDH20, CDH4, CDH6, CDON, CDS1, CEMIP, CENPF, CEP128, CERS6, CFAP161, CFAP210, CFD, CFH, CGNL1, CHL1, CHODL, CHRDL1, CHRDL2, CHRM2, CHRM3, CHST11, CHST15, CHST9, CHSY1, CHSY3, CIITA, CILP, CKMT2, CLDN1, CLDN16, CLGN, CLIC5, CLSTN2, CLU, CMKLR2, CMTM8, CMYA5, CNBD1, CNGB3, CNKSR2, CNKSR3, CNN1, CNTN1, CNTN3, CNTN4, CNTN5, CNTN6, CNTNAP2, COBL, COL11A1, COL12A1, COL14A1, COL19A1, COL1A1, COL21A1, COL22A1, COL23A1, COL24A1, COL28A1, COL4A6, COL6A6, COLEC10, COLGALT2, COMP, CORIN, COTL1, COX7B, CP, CPA6, CPE, CPM, CPNE4, CPNE5, CPXM2, CRACD, CRACDL, CRB1, CREB5, CRHBP, CRIM1, CRISPLD1, CRISPLD2, CRTAC1, CRY1, CRYAB, CRYM, CSMD2, CSMD3, CSRP3, CTH, CTNNA2, CTNNA3, CTNND2, CTSC, CUBN, CXCL10, CXCL13, CXCL14, CXCL2, CXCL3, CXCL8, CYP19A1, CYP1B1, CYP26B1, CYP2J2, CYP4B1, CYP7B1, CYSLTR2, DAB1, DACH1, DACT2, DAPK1, DAPK2, DBX2, DCDC1, DCDC2C, DCHS2, DCLK1, DCLK2, DCX, DDAH1, DEFB1, DEPTOR, DES, DGKB, DGKI, DHRS3, DIAPH3, DIO2, DIPK1A, DISC1, DKK2, DLGAP1, DLGAP2, DLK1, DMD, DNAH14, DNAJC6, DNER, DOCK10, DOCK2, DOCK3, DOCK4, DOCK8, DPF3, DPP10, DPP4, DPP6, DPY19L2, DPYSL3, DSCAML1, DSP, DTNA, DYNC1I1, DYSF, EDA, EDIL3, EDN1, EDNRA, EDNRB, EEPD1, EFCAB11, EFEMP1, EFNA5, EFNB2, EGFLAM, EGR1, EGR3, ELAPOR2, ELL2, ELMOD1, ELN, ELOVL2, EMB, EMCN, EMILIN2, EMP1, ENAH, ENOX1, ENPEP, ENPP1, ENTPD1, ENTREP2, EPB41, EPB41L3, EPHA4, EPHA5, EPHA6, EPHA7, EPHB1, EPHB2, EPSTI1, ERBB4, ERC2, ERCC1, ERG, ERRFI1, ESRRG, ETNPPL, EYA1, EYA2, EYA4, F13A1, F3, FAM107B, FAM133A, FAM135B, FAM163A, FAM184A, FAM9B, FAP, FAR2, FAT1, FAT3, FBN1, FBN2, FBXO32, FBXO40, FGD6, FGF10, FGF12, FGF13, FGF14, FGF5, FGF7, FGF9, FGFBP2, FHIT, FHL2, FHOD3, FKBP5, FLNB, FLNC, FLRT2, FLT1, FMN1, FMO1, FMO3, FMOD, FN1, FNDC1, FOS, FOSB, FOSL1, FRAS1, FRMD3, FRMD5, FRMPD4, FRY, FSHR, FYB1, FYB2, GABBR2, GABRA4, GABRB1, GABRB2, GABRB3, GABRG3, GALNT13, GALNT15, GALNT17, GALNT18, GALR1, GAP43, GAS2, GBE1, GBP1, GCH1, GCNT2, GDAP1, GEM, GFOD1, GFPT2, GFRA1, GIPR, GLDN, GLUL, GNA14, GNAI1, GNAL, GNAO1, GNGT1, GPAT3, GPC3, GPC4, GPC5, GPC6, GPM6A, GPM6B, GPR137C, GPR149, GPR156, GPR176, GPR39, GPRC5A, GPRIN3, GPX3, GRAMD1B, GREB1, GREB1L, GREM1, GRIA1, GRIA3, GRID1, GRID2, GRIK2, GRIK3, GRIK4, GRIN2A, GRIP1, GRM5, GRM7, GSE1, GSN, GUCY1A1, GUCY1A2, HACD1, HAPLN1, HAS1, HAS2, HBB, HDAC9, HECW1, HECW2, HEG1, HERC6, HES1, HFM1, HGF, HHIP, HIF3A, HIP1, HIVEP3, HLA-DRA, HLA-DRB5, HMCN1, HMGA2, HMOX1, HNF4G, HOMER1, HP, HPGD, HPSE2, HRH1, HS3ST2, HS3ST3A1, HS3ST3B1, HS3ST5, HS6ST2, HSPB7, HSPB8, HTR2A, HTR4, HTR7, HUNK, ICA1, ICAM1, ID4, IER3, IFI44L, IFITM10, IGF1, IGF2BP2, IGFBP2, IGFBP3, IGFBP4, IGFBP5, IGFBP6, IGSF11, IL16, IL18R1, IL1R1, IL1RAP, IL1RAPL1, IL1RAPL2, IL33R, IL34, IL6, ILDR2, INHBA, INPP4B, INSYN2B, IPCEF1, IQCJ-SCHIP1, IQGAP2, IRAG1, ISM1, ITGA1, ITGA10, ITGA2, ITGA4, ITGA6, ITGA8, ITGA9, ITGBL1, JAKMIP2, JPH1, JPH2, KALRN, KAZN, KBTBD12, KCNAB1, KCNB1, KCNB2, KCND2, KCND3, KCNE4, KCNH8, KCNIP1, KCNIP4, KCNJ3, KCNK2, KCNK3, KCNMA1, KCNN3, KCNQ1, KCNQ3, KCNQ5, KCNS3, KCTD16, KCTD8, KHDRBS2, KHDRBS3, KIAA1217, KIAA1549L, KIF26B, KIF5C, KIRREL3, KITLG, KLHL13, KLHL29, KLHL32, KLHL4, KLRD1, KRT16, KRT17, KRT18, KRT7, KYNU, L3MBTL4, LAMA3, LAMC3, LCP1, LCP2, LDB2, LDB3, LDLR, LEF1, LEPR, LGI1, LGR5, LIF, LIN7A, LINGO2, LIPA, LMCD1, LMNA, LMO3, LMO7, LMOD1, LMOD2, LMX1A, LNX1, LONRF2, LOXL2, LPL, LRFN5, LRMDA, LRP1B, LRRC2, LRRC3B, LRRC4C, LRRC7, LRRFIP1, LRRIQ1, LRRTM3, LRRTM4, LSAMP, LTBP2, LUZP2, LVRN, LYPD1, LYVE1, LZTS1, MACROD2, MAGI1, MALRD1, MAMDC2, MAMLD1, MAOA, MAOB, MAP1B, MAP2, MAP2K6, MAP7, MAPK4, MB, MCTP1, MCTP2, MDGA2, ME1, MED12L, MEDAG, MEGF10, MEOX1, MEOX2, MET, METTL24, MFAP4, MFAP5, MFHAS1, MGAT4C, MGST1, MICAL2, MID1, MKX, MLF1, MLIP, MME, MMP16, MMP19, MMP28, MOB3B, MOXD1, MPP7, MPPED2, MRC1, MS4A4E, MSR1, MT-ATP6, MT-CO1, MT-CO2, MT-CO3, MT-CYB, MT-ND1, MT-ND2, MT-ND3, MT-ND4, MT-ND4L, MT-ND5, MT2A, MTHFD1L, MTSS1, MTUS2, MX1, MXRA5, MYBL1, MYBPC3, MYH10, MYH11, MYH6, MYH7, MYH7B, MYL2, MYL3, MYL4, MYL7, MYLK, MYO10, MYO16, MYO18B, MYO1E, MYO5B, MYOC, MYOCD, MYOM1, MYOM2, MYOM3, MYOZ2, MYPN, MYRIP, NALCN, NALF1, NAMPT, NAV2, NAV3, NCAM1, NCAM2, NCEH1, NCKAP5, NDST4, NEBL, NECAB1, NEDD4L, NEDD9, NEK10, NELL1, NELL2, NEXN, NFATC1, NFATC2, NGEF, NGF, NHS, NHSL2, NKAIN2, NKAIN3, NKD1, NLGN1, NLGN4X, NLGN4Y, NMNAT2, NNMT, NOS1AP, NOX4, NPAS2, NPFFR2, NPNT, NPPA, NPPB, NPR3, NPTX2, NPY1R, NR4A1, NR4A2, NR4A3, NRAP, NRCAM, NREP, NRG1, NRG2, NRG3, NRK, NRP1, NRP2, NRSN1, NRXN1, NRXN3, NTF3, NTM, NTN1, NTN4, NTNG1, NTRK2, NTRK3, NUAK1, NXN, OCA2, OLFM2, OPCML, OR10Z1, OSBP2, OSBPL3, OSMR, OTOGL, P2RX1, P2RY12, P2RY14, P3H2, PACRG, PAK3, PALLD, PALM2AKAP2, PAMR1, PAPPA, PAPPA2, PAPSS2, PAQR5, PARM1, PARPBP, PAWR, PAX3, PBK, PCBP3, PCDH10, PCDH11Y, PCDH15, PCDH17, PCDH19, PCDH7, PCED1B, PCOLCE2, PCSK2, PCSK5, PCSK6, PDE10A, PDE1C, PDE3A, PDE3B, PDE4B, PDE7B, PDGFA, PDGFC, PDK4, PDLIM3, PDLIM5, PDPN, PDZRN3, PDZRN4, PENK, PGAP1, PGM2L1, PGM5, PHACTR3, PHLDA1, PI15, PI16, PI3, PIEZO2, PIGN, PIP5K1B, PITPNC1, PKIA, PKP1, PKP2, PLA2G2A, PLA2G5, PLAT, PLAU, PLAUR, PLCH1, PLCL1, PLCXD3, PLD5, PLEKHA7, PLIN2, PLN, PLOD2, PLPP1, PLPP4, PLPPR4, PLPPR5, PLXNA4, PODXL, POF1B, POPDC2, POSTN, POU6F2, PPARG, PPARGC1A, PPFIA2, PPM1L, PPP1R14C, PPP1R3A, PPP1R9A, PPP2R2B, PPP2R2C, PRAG1, PRDM16, PRDM6, PRELID2, PRG4, PRKAA2, PRKCB, PRKCH, PRLR, PROK1, PRR16, PRSS23, PRUNE2, PSMA1, PTCH2, PTCHD4, PTGDS, PTGER3, PTGFR, PTGS2, PTPRB, PTPRC, PTPRE, PTPRJ, PTPRQ, PTPRR, PTPRT, PTPRZ1, PTX3, PWWP3B, PXDNL, QRFPR, RAB31, RALYL, RANBP3L, RAPGEF5, RARRES1, RASAL2, RASEF, RASGRF2, RASGRP3, RASSF5, RBFOX1, RBM20, RBM47, RCAN2, RELN, REPS2, RERG, RETREG1, REXO5, RFC3, RFLNA, RFX2, RGCC, RGS1, RGS16, RGS17, RGS2, RGS4, RGS5, RGS6, RGS7BP, RHOH, RIGI, RIMS1, RIMS2, RIMS4, RIPOR2, RIPOR3, RND3, RNF144B, RNF150, RNF152, RNLS, ROBO2, ROR2, RORB, RPS6KA6, RRAD, RSPO2, RSPO3, RTL9, RTN1, RUNX1, RUNX2, RXFP1, RYR2, RYR3, S100A6, SACK1D, SAMD12, SAMD3, SAMD4A, SAMD5, SAMHD1, SATB2, SCARA5, SCN5A, SCN8A, SCN9A, SDK1, SEMA3A, SEMA3C, SEMA3D, SEMA3E, SEMA4A, SEMA5A, SEMA6A, SEMA6D, SERPINB2, SERPINE1, SERPINE2, SEZ6L, SFRP4, SGCG, SGCZ, SGK1, SH3BP5, SH3GL3, SH3RF3, SHANK2, SHC4, SHISA3, SHISA6, SHISA9, SHROOM2, SIPA1L1, SIPA1L2, SKAP1, SKAP2, SLAMF6, SLC11A1, SLC14A2, SLC16A10, SLC16A12, SLC16A6, SLC16A9, SLC19A2, SLC1A1, SLC1A2, SLC1A3, SLC20A1, SLC22A3, SLC24A2, SLC24A3, SLC25A21, SLC25A48, SLC27A6, SLC2A13, SLC2A3, SLC38A11, SLC44A5, SLC4A4, SLC4A8, SLC7A2, SLC8A1, SLCO1C1, SLCO2A1, SLCO2B1, SLCO4C1, SLCO5A1, SLIT3, SLPI, SMAD6, SMOC1, SMOC2, SMPX, SNAP25, SNAP91, SNCA, SNCAIP, SNTG1, SNTG2, SOCS5, SORBS1, SORBS2, SORCS1, SORCS2, SORL1, SPAG16, SPAG17, SPATA9, SPHKAP, SPINK13, SPNS2, SPOCK1, SPON1, SPP1, SPSB1, SRGAP3, SRGN, SRL, SRPX, ST6GAL1, ST6GAL2, ST6GALNAC3, ST6GALNAC5, ST8SIA4, STAB1, STAC, STAT4, STC2, STEAP1B, STEAP4, STK32A, STK32B, STK33, STK38L, STOX2, STRBP, STUM, STXBP5L, STXBP6, SUCNR1, SUGCT, SULF1, SULF2, SUSD4, SV2B, SVEP1, SYBU, SYNDIG1, SYNE2, SYNPO2, SYNPO2L, SYT1, SYT10, SYT12, TAC1, TAFA1, TBXAS1, TC2N, TCAP, TECRL, TENM1, TENM2, TENM3, TENT5A, TES, TEX9, TFPI2, TFRC, TGFB2, TGFBR3, TGM2, THBS1, THBS2, THBS4, THEMIS, THSD4, THSD7A, THSD7B, TIAM1, TIMP1, TIMP3, TIPARP, TLL1, TLL2, TMEFF2, TMEM108, TMEM114, TMEM132B, TMEM132C, TMEM163, TMEM178B, TMEM182, TMEM200A, TMEM217, TMEM232, TMEM233, TMEM244, TMEM255A, TMEM51, TMEM74, TMTC2, TNC, TNFAIP6, TNFAIP8, TNFRSF11B, TNMD, TNNC1, TNNI3, TNNT2, TOX, TOX2, TOX3, TP63, TPD52, TPD52L1, TPM1, TPTE2, TRABD2B, TRDN, TRHDE, TRIB1, TRIM54, TRIM9, TRPC4, TRPC5, TRPM3, TSPAN15, TSPAN18, TSPAN2, TSPAN5, TSPAN8, TTC29, TTN, TWIST2, TXNRD1, UAP1, UBASH3B, UCK2, UGDH, UNC79, UPP2, USP53, VAT1L, VAV3, VCAN, VCL, VDR, VEGFC, VEGFD, VEPH1, VGLL3, VIPR1, VSTM2A, VWC2, VWC2L, VWCE, VWF, WARS1, WDR49, WDR72, WIPF3, WNK2, WNK3, WNT2, WNT5B, WT1, XIRP1, XIRP2, XKR4, XKR6, XKR9, XRCC4, XYLT1, ZBTB16, ZBTB7C, ZDHHC14, ZFAND5, ZFHX4, ZNF331, ZNF365, ZNF385B, ZNF536, ZNF804A, ZNF804B, ZNF98, ZPLD1, ZSCAN31, ZSWIM6
Column: 13073_2025_1580_MOESM2_ESM.xlsx-Table_S11-gene_ID

Genes (536): A2M, ABCA8, ABCC4, ABLIM3, ABO, ACKR4, ACSL1, ADAM12, ADAM19, ADAM32, ADAMTS10, ADAMTS12, ADAMTS15, ADAMTS19, ADAMTS2, ADAMTS5, ADAMTS9, ADCY2, ADCYAP1R1, ADGRD1, ADIRF, ADRA1B, AEBP1, AFAP1L2, AFF3, AGAP9, AGTR1, AK5, AMOT, AMOTL2, AMZ1, ANK3, ANKH, ANTXR1, ANXA1, AOX1, APBB1IP, APLNR, APOE, ARHGAP10, ARHGAP28, ARHGEF26, ARHGEF28, ARHGEF3, ARK2C, ARL15, ARL17B, ARRDC2, ARSG, ARSJ, ATF7IP2, ATP8A1, AZIN2, BASP1, BCAT1, BCHE, BCL2L14, BCL7A, BMAL1, BMP6, C3, C6, CACNA1A, CACNA2D3, CALR, CAMK2D, CAPN5, CCBE1, CCDC102B, CCN2, CCND3, CD248, CD9, CDC25B, CDK15, CDKL1, CDYL2, CFAP161, CFAP251, CFAP70, CFD, CFH, CFL2, CGNL1, CHMP6, CHSY3, CLMN, CLMP, CMKLR1, CMKLR2, CNBD1, CNKSR2, COL16A1, COL21A1, COL27A1, COL4A5, COL4A6, COL5A3, COL6A6, COLEC12, COLGALT2, CORIN, CPE, CPEB4, CPXM2, CREB5, CRLF1, CRY1, CRY2, CSF1, CSMD2, CTDSPL, CYP4B1, CYP7B1, CYS1, CYSLTR2, CYTH1, DAB2, DCLK1, DDAH1, DDX3Y, DENND2A, DEPP1, DGKB, DGKH, DHRS3, DLGAP1, DLK1, DOCK10, DOCK4, DOCK8, DTX1, DUSP1, DUSP10, DUSP6, EDDM13, EFEMP1, EGLN3, EHBP1, ELL2, EMILIN3, ENOX2, ENPP1, ENTREP1, EPB41L3, EPSTI1, ESYT2, EVA1A, EYA1, F2R, FAIM2, FAM110B, FAM171A1, FAM81A, FAP, FAR2, FAT4, FBN1, FBXL13, FBXO32, FBXO42, FGD4, FGF7, FHL2, FILIP1, FKBP14, FKBP5, FKRP, FLNB, FLRT2, FMNL3, FMOD, FNDC1, FOSB, FRMD6, FSHR, FSTL3, GALNT16, GAP43, GAPDH, GAREM1, GAS2, GFRA1, GNAI1, GNAO1, GPC5, GPD1L, GPSM2, GRB10, GSTM5, GUCY1A2, GYS1, HAPLN1, HAS2, HES1, HIF3A, HIP1, HMCN2, HS3ST1, HS3ST3A1, HS3ST3B1, HSPA5, HSPB8, HYDIN, ID3, IFI6, IGDCC4, IGSF10, IL16, IL33, IL7, IMPA2, INPP4B, INPP5A, IQCN, IQGAP2, IRAK3, IRS2, ISOC1, ITGA1, ITGA10, ITGA5, ITGA9, IVNS1ABP, JAG1, JPH1, KALRN, KAZN, KBTBD12, KCND2, KCND3, KCNMA1, KCNS3, KCTD12, KCTD8, KDM5D, KIAA1217, KIRREL3, KLF13, KLF2, KLHL13, KLHL29, KLHL4, KLKB1, LAMA3, LAMA4, LBH, LDB2, LDLR, LIN7A, LINGO2, LMCD1, LMX1A, LONRF1, LONRF2, LONRF3, LOXL1, LOXL2, LPAR4, LRRC17, LTBP2, MAF, MAFK, MAN1C1, MAP2, MAP3K6, MAST4, MATN2, MB21D2, MEDAG, MFGE8, MGST1, MICAL2, MID1, MKNK2, MME, MMP14, MOXD1, MPP2, MPPED2, MT-ND6, MTHFD1L, MTSS1, MYH11, MYH13, MYO10, MYO1B, MYO7A, MYRIP, NAALAD2, NALF1, NAV3, NBPF26, NCKIPSD, NEK6, NEURL1B, NEXN, NHSL2, NID2, NKAP, NLGN4X, NLGN4Y, NNMT, NOVA1, NOX4, NPAS2, NPIPA1, NR1D1, NRG3, NTF3, NTM, NTN1, NTRK1, NTRK2, NUDT4, NYNRIN, OAF, OGN, OSBPL3, OSBPL6, OSMR, OXCT1, PALLD, PALM2AKAP2, PALMD, PAMR1, PAPLN, PAPPA, PAWR, PC, PCDH18, PCDH7, PCSK6, PDE10A, PDE1C, PDE3B, PDGFA, PDGFD, PDK3, PDLIM3, PDZRN4, PER1, PER2, PER3, PHF10, PHGDH, PHLDA1, PI16, PIK3C2B, PITPNC1, PITPNM2, PIWIL4, PKIA, PLA2G5, PLCB1, PLCG2, PLCL1, PLCXD3, PLEKHA1, PLEKHG1, PLEKHG3, PLOD1, PLTP, PLXNA2, PMEPA1, PODN, PPP1CB, PPP1R13L, PPP1R9A, PPP2R2B, PRELP, PRKCH, PRR16, PSMA1, PTCH2, PTGDS, PTGER4, PTN, PTPDC1, PTPRE, PTPRG, PXDC1, RAB31, RANBP3L, RAPGEF5, RARB, RASAL2, RASGRF2, RASSF9, RERG, RFTN1, RFX8, RGCC, RGS5, RHOBTB1, RHOJ, RIPOR3, RNF115, RNF19B, ROR2, RPS26, RPS4X, RPS4Y1, RUNX1, RXRG, RYR3, SAMD9, SASH1, SCARF2, SCD5, SCN9A, SCP2, SDK1, SEL1L3, SEMA5A, SEMA6D, SERINC5, SERPINE1, SEZ6L, SFMBT2, SGIP1, SH3RF3, SHC3, SKIL, SLC16A9, SLC18B1, SLC19A2, SLC24A2, SLC24A3, SLC26A4, SLC43A3, SLC4A4, SLC6A6, SLC7A2, SLCO2B1, SLIT2, SLIT3, SMAD1, SMAD6, SMAD7, SMAD9, SMARCD2, SMIM3, SMYD2, SNCAIP, SNED1, SNTB1, SOCS2, SORCS1, SORCS2, SOX6, SPDYA, SPECC1, SPOCK1, SPRY4, SRD5A3, SRGAP3, ST3GAL5, ST6GAL1, ST8SIA1, STK32B, STOX2, STUM, SULF2, SUSD1, SUSD4, SVIP, SYNE2, SYNJ2, SYT17, TACC1, TEAD3, TEF, TET1, TET3, TFEB, TGFB1, TGFB3, THBS2, THSD4, TIPARP, TMEM132C, TMEM204, TMEM231, TMEM232, TMOD1, TMTC2, TNC, TNFAIP2, TNFAIP3, TNFAIP8, TNS2, TPCN2, TPD52L1, TPM1, TPST1, TRIL, TRIM22, TRMT9B, TSC22D3, TSPAN13, TSPAN4, TSPAN5, TVP23A, UACA, UNC5B, UQCRC1, USP53, USP9Y, UTY, UVSSA, VASH2, VAV3, VEGFD, VGLL3, VIPR2, VLDLR, VSTM4, WASF3, WDFY4, WDR74, WNT9A, XG, XPR1, YPEL2, ZBTB16, ZBTB7C, ZEB2, ZFAND5, ZFHX3, ZFHX4, ZFY, ZNF334, ZNF382, ZNF503, ZNF608
Column: 13073_2025_1580_MOESM2_ESM.xlsx-Table_S12-gene

Genes (298): ACCS, ADAM12, ADAMTS10, ADAMTS12, ADAMTS14, ADAMTS16, ADAMTS19, ADAMTS4, AEBP1, AEN, AFAP1L2, AICDA, AKT3, ALX4, ANKH, ANTXR1, AOAH, APLNR, APOC1, ARAP2, ARHGAP20, ARHGAP28, ARHGEF3, ARK2C, ARMC3, ARSB, ARSJ, ASTN1, ATP1B2, BCHE, BCL7A, BIN1, BMAL1, BMAL2, BRINP1, C10orf90, C17orf58, CACNA1E, CACNA2D3, CAMK2D, CAPN5, CAPN6, CCDC141, CCDC85A, CCL11, CCL2, CCND3, CDC25B, CDIP1, CDKN1A, CDYL2, CENPC, CGREF1, CHI3L2, CLEC18A, CLVS1, CNKSR2, CNN2, CNTFR, COL13A1, COL5A1, COL5A3, COL9A3, COLGALT2, CPE, CRY1, CSMD2, CYFIP2, CYP27C1, DENND2A, DHRS3, DIS3L2, DLC1, DLK1, DMKN, DNAH14, DOCK10, DTNB, DTX1, EFHB, EGFLAM, EHD1, EIF2B3, EIF5A2, ELOVL6, EMILIN2, EPB41L2, EPHB2, EVA1A, EVC2, EXTL2, F2RL2, FAM171A1, FAM43A, FANCA, FBXL13, FKBP14, FMOD, FNDC1, FRMD6, FSCN1, FYN, GABBR2, GABRB3, GAP43, GDPD4, GNAQ, GPC5, GRIA1, GRIP1, GRM7, HECW1, HERC3, HES7, HS3ST3A1, HYCC2, IL16, IMPA2, INPPL1, INSC, INSRR, INTS1, ISOC1, ITGA1, ITGA10, ITGB3, ITSN2, KANK3, KCNB2, KCNC4, KCNH8, KCNIP4, KCNK2, KCNQ5, KCNS3, KLHL26, KLHL29, KLHL5, LAMC1, LDLRAP1, LEFTY2, LIPG, LPAR1, LRP8, LRRC32, LTBP2, LZTS1, MACO1, MAML2, MAP4K4, MARCHF3, MARCKSL1, MAST4, MATN2, MID1, MINDY4, MMP14, MSC, MTHFD1L, MYH13, MYO10, MYO1B, MYRFL, NDNF, NEK6, NELL1, NMNAT2, NMRAL1, NPAS2, NPFFR2, NPNT, NRG3, NRXN2, NTRK1, NUGGC, NYNRIN, OAF, OLFM2, OLFML2A, OR6A2, OSMR, OXCT1, PALM2AKAP2, PAX8, PCBP3, PCGF5, PCSK6, PDE10A, PDE3B, PDGFA, PDGFD, PER2, PHF19, PITPNM2, PIWIL4, PKD1, PLAT, PLB1, PLEKHA1, PLEKHG3, PLP1, PLPP4, PLXNA3, POLR3B, POLR3G, POU2F2, PPCDC, PPP1R9A, PRR16, PSTPIP1, PTGDR, PTPN2, PYCR1, RAB38, RAD18, RAPGEF3, RARB, RBFOX2, REPS2, RET, REV1, RFTN1, RFX8, RHBDL3, RIOK3, RNF146, RNF149, ROBO1, RUSC1, RYR3, SACS, SAMD9, SAMSN1, SCN9A, SEPTIN9, SERINC5, SFMBT2, SGPL1, SH3KBP1, SKIL, SLC18B1, SLC1A7, SLC22A15, SLC22A3, SLC24A2, SLCO2B1, SMAD7, SNTG1, SORBS2, SPATA13, SPDYA, SPHKAP, SPIRE2, SPTSSB, SRD5A3, ST6GAL2, STARD4, STOX2, STPG4, STUM, SVIP, SYNE2, SYT17, TCF7L2, TET3, THY1, TMCC3, TMEFF2, TMEM114, TMEM116, TMEM120B, TMEM176B, TMEM217, TMEM236, TMEM244, TMEM263, TNFAIP8, TNFSF14, TNIK, TOX2, TPST1, TRAPPC6A, TRIL, TRIM47, TRMT9B, TSPAN12, TSPAN4, TSPAN5, TTYH2, UXS1, VAV3, VIPR2, VSTM4, ZEB2, ZMAT1, ZNF423, ZNF536, ZPLD1
Column: 13073_2025_1580_MOESM2_ESM.xlsx-Table_S13-gene

Genes (357): ABCB10, ABCD4, ABLIM3, ACAP2, ACOX3, ACVR2A, ADAM12, ADAMTSL3, ADARB1, ADRA1B, AFAP1L2, AGAP3, AHDC1, AKT3, ALPK3, ANKMY1, ANKRD12, ANKRD52, ANTXR1, ANXA2, APBB2, ARFGEF1, ARID2, ARSJ, ASXL2, ATP11B, ATP2B1, ATP6V1C1, ATP8A1, BAZ2B, BBS2, BCL2L11, BCL7C, BCLAF3, BDH2, BMAL1, BMPR1A, BRD1, BRD10, BRWD1, BTBD10, CALD1, CAPN1, CAPN7, CBLB, CCDC146, CCDC171, CCDC92, CCDC93, CD248, CD46, CDC16, CDKL1, CDR2, CENPC, CEP128, CEP63, CEP95, CERT1, CHURC1-FNTB, CLCN6, CLOCK, CNBD1, CNKSR2, COL27A1, COL5A3, COPB2, COX19, CPEB1, CPNE1, CREB5, CSGALNACT1, CTNNBIP1, CUBN, CWF19L2, CYP4V2, DCAF5, DCUN1D4, DDHD2, DENND11, DENND4A, DIP2A, DMAC2L, DMXL1, DNAJC17, DNAJC9, DOK6, DOP1A, DTNB, ECHDC2, ECI2, EFCC1, EGLN3, EIF2B1, EIF4ENIF1, EMC2, EMSY, EPS8, ERBIN, ESCO1, EXOC3, FAM76A, FAS, FBN1, FBXL5, FBXO3, FGD1, FGD5, FLCN, FMOD, FOXJ3, FRMD4A, FRYL, GAP43, GCNA, GGA2, GORASP2, GPBP1L1, GRAMD2B, GRK3, GTF2IRD2, HAS2, HDAC4, HECTD4, HERC3, HERC4, HIF1AN, HLF, HM13, HPS5, HSP90AB1, HSPA5, HYCC2, IFT122, IFT25, IFT54, IL16, INPP5F, INTS6L, IPO11, IRF3, ITGA8, ITIH5, ITSN2, IVNS1ABP, JAG1, JAK2, KANTR, KAT2B, KAT6B, KCNK1, KCNN3, KIAA0040, KIAA0753, KLHDC1, KLHL29, KRABD5, L3HYPDH, LCOR, LEMD2, LIN54, LMAN2L, LMBR1L, LMLN, LONRF1, LPAR1, LPGAT1, MACO1, MACROD1, MAPK9, MB21D2, MBNL2, MEDAG, METTL9, MICA, MN1, MPPED2, MRI1, MRNIP, MTERF4, MTMR8, MYH13, MYO1B, NAA16, NAA35, NAA38, NADK2, NAIP, NDE1, NECTIN3, NEK11, NEMP1, NFIX, NINJ2, NIPSNAP2, NISCH, NOD1, NPHP3, NPTN, NR6A1, NRBP1, NSD3, NTRK1, ORC2, ORC3, PALM2AKAP2, PAN3, PAPSS2, PCID2, PCM1, PDLIM1, PER2, PER3, PEX3, PHACTR4, PHIP, PHLPP2, PIP4K2B, PITPNM2, PIWIL4, PKD1, PLEKHA1, PNISR, PODN, POGZ, POLR2F, POU2F1, PPCDC, PPHLN1, PPP2R1B, PPP2R2D, PPP3CC, PRELID2, PRKACB, PRKN, PTMA, PTPN14, PTPRE, RAB11A, RABGAP1, RAD18, RALGAPA2, RANBP9, RB1, RBAK-RBAKDN, RBMS1, RBMX, RCOR3, RECK, REV1, RFC3, RNF146, RNF149, RNF169, ROCK1, RORA, RPA1, RSF1, RTTN, RUFY2, S100PBP, SAMTOR, SASH1, SCAI, SCAPER, SCFD2, SCP2, SDC2, SDHA, SEC14L1, SEC23B, SEC24B, SEC24D, SEC61A1, SERINC5, SERPINH1, SETD5, SGPL1, SH3KBP1, SH3YL1, SLC35E2B, SLC35F5, SLC9D1, SMAD2, SMAP1, SMCHD1, SMIM19, SND1, SNX14, SOCS7, SORBS3, SOS1, SPECC1, SPON1, SPOP, SRPX2, STARD13, STAU2, SVIP, SWT1, SYNRG, SYTL3, TAF3, TAF4, TARS3, TBC1D9B, TEF, TET2, TFEB, TGIF1, THSD7A, TIMM23, TLK1, TMEM167A, TMEM237, TMEM63A, TMPO, TNIK, TNKS, TNKS2, TOPBP1, TPRG1, TRABD2B, TRAF3IP2, TRIM22, TRIM33, TRNAU1AP, TSPAN4, TTN, UBAP1L, UBAP2, UBR2, UBXN2A, USP48, USP49, VGLL3, VIPR2, VPS26C, VPS45, VSTM4, WDR47, XRCC4, ZBTB37, ZDHHC20, ZFYVE27, ZNF124, ZNF143, ZNF208, ZNF251, ZNF283, ZNF345, ZNF354C, ZNF519, ZNF706, ZNF737, ZNF780B, ZNF782
Column: 13073_2025_1580_MOESM2_ESM.xlsx-Table_S14-gene_symbol

Paper: PMC12751894 (part 3 of 3)
